Paper: PMC4140844
Source: Rummagene, which extracts columns of genes from supplementary tables. Genes are given as human symbols even where the study used another organism, and not in the table's order.

Column: ppat.1004250.s008.docx-0-Symbol
Caption: infection induces tissue differentiation in marmosets consistent with development of pulmonary fibrosis (Fig. 7B, **Table S6**)  Differentially expressed genes identified to be involved in fibrosis pathways.(DOCX)  Click here for additional data file
Genes (74): COL5A1, LDLR, FN1, ADAM12, MAP3K1, COL1A2, AKAP12, ITGAM, PML, VEGFC, COL13A1, RAB21, PDCD6IP, PTK2B, ROCK2, LGALS8, SRC, PLEC, COL14A1, CSK, COL20A1, BMP2, ROCK1, RELA, COL4A4, SPP1, LRP1, COLGALT1, RHOD, LAMC3, COL16A1, CALR, MYOC, COL15A1, LTBP2, COL6A3, TNC, TGFBI, CD4, CCL2, COL4A2, HRAS, COL5A3, MAPK3, ITGA5, COL23A1, ITGB1, CSF1, PLAUR, ZYX, TLN2, COL4A1, COL5A2, RPL22, COL6A1, COL1A1, CCN1, TIMP2, RUNX2, CD46, AGT, COL11A2, JUP, ITGAV, TGFB1, VEGFD, COL7A1, COL8A1, COL3A1, COL18A1, MMP2, CDH3, TNFRSF11B, COL6A2

Column: ppat.1004250.s008.docx-0-Human_Ortholog_Ensembl_Identifier
Genes (74): ITGA5, COL4A2, COL5A2, RELA, LRP1, COL7A1, TNFRSF11B, C3, CSK, RAB21, ZYX, COL23A1, LTBP2, COL11A2, PLEC, COLGALT1, CD46, PTK2B, LGALS8, VEGFD, COL6A3, CALR, COL16A1, PML, COL6A1, SRC, COL5A3, MMP2, COL8A1, VEGFC, ITGB1, ROCK1, PLAUR, TGFB1, TIMP2, HRAS, MAPK3, COL15A1, FN1, CCL2, SPP1, COL13A1, COL1A2, COL14A1, CCN1, ROCK2, LDLR, RHOD, CDH3, BMP2, TNC, RPL22, TGFBI, PDCD6IP, COL18A1, MYOC, COL6A2, LAMC3, CD4, ITGAV, MAP3K1, COL1A1, COL20A1, TLN2, COL4A1, COL3A1, RUNX2, AKAP12, AGT, COL4A4, COL5A1, ADAM12, JUP, CSF1

Column: ppat.1004250.s009.docx-0-Symbol
Caption: by type I interferon responses, in addition to the type III interferon receptor (IFNLR1), (**Table S7**)  Differentially expressed genes identified to be involved in antiviral pathways.(DOCX)  Click here for additional data file
Genes (77): CSF3, IL6R, IL4R, IL4, RIGI, CCL21, IFNGR2, IL1RN, IL22RA1, IL18R1, IL13, IL6, CSF2, TNFAIP2, TNFRSF11B, IFNA2, IL12RB2, CXCL12, TNFRSF10A, IFNE, IL27RA, TNFRSF1B, TGFBR1, TNFSF12, TNFSF10, TNFRSF12A, IFNB1, TNFAIP3, CXCL8, IFNLR1, IFNG, IL3, IFNGR1, TNFSF11, IL1R1, TNFRSF1A, TNF, CX3CL1, CCL5, IL2RB, IL18BP, CCL18, IL5, IFNAR2, TGFB3, IL6ST, IFNAR1, TGFBR2, TNFRSF8, TYK2, TGFA, VEGFB, IL1A, IL17RE, IL1B, TGFB2, CCL2, FLT3LG, VEGFA, IK, CCL3, TNIP1, IL27, IL17RC, IL2, CSF1, TGFBR3, IL1RAP, MIF, CXCL16, IL18, IL20RA, CD40LG, IL23A, TNFRSF14, VEGFC, TGFB1

Column: ppat.1004250.s009.docx-0-Human_Ortholog_Ensembl_Identifier
Genes (56): TNFRSF11B, IL17RE, IL1B, TNFRSF12A, FLT3LG, IL6R, IL18R1, IL27, CXCL12, IL22RA1, TNFRSF1A, IL27RA, RIGI, IL17RC, TNIP1, TNFAIP2, CCL2, IK, MIF, IL1R1, IL2RB, TNFRSF1B, IL6ST, VEGFA, TGFBR2, IL4R, TGFB1, TYK2, IL18, IFNAR1, IL12RB2, VEGFC, TNFRSF14, TGFB3, IFNGR1, IL20RA, CXCL16, TNFSF10, IFNG, TNFRSF8, TGFB2, CX3CL1, TGFBR3, TNFRSF10A, TNFAIP3, TNFSF12, IFNGR2, CSF1, TGFBR1, IFNLR1, IL1RAP, IFNAR2-IL10RB, VEGFB, CCL21, IL18BP, CXCL8
